Paper: PMC10828960
Gene lists read by software from the paper's tables and supplementary files (Rummagene). Names were converted to human gene symbols, whatever the organism studied; row order is not kept.

Column: mmc1.pdf-0-Antibody; mmc3.pdf-10-Antibody
Genes (13): HLA-C KLF4 MYH2 MYH3 MYH4 MYH7 MYH8 MYOD1 MYOG PAX3 PAX7 PECAM1 POU5F1

Column: mmc2.xlsx-Fig_1F-Gene_name
Genes (26): ADIPOQ ANGPT2 BGLAP CDH13 CDH5 ERBB3 FGFR4 HAND1 ITM2A MESP2 MET MYF5 MYOD1 MYOG NKX2-3 NKX2-5 OSR1 PAX3 PAX6 PAX7 PDGFRA PPARG RUNX2 SOX10 SOX9 SPRY1

Column: mmc2.xlsx-Fig_3F-Gene_name
Genes (22): CAV1 CCN2 COL4A1 COL6A3 EGR1 F2R FN1 IFI44L IFI6 ITGA1 ITGA11 ITGA6 JAM2 KCNH1 LRP4 MSTN MYH7 RYR2 SMAD3 TNC TNNT1 UCHL1
